Paper: PMC3359723
Gene lists read by software from the paper's tables and supplementary files (Rummagene). Names were converted to human gene symbols, whatever the organism studied; row order is not kept.

Column: OXIMED2012-324832.nxml--Gene_symbol
Caption: while none are suppressed (mRNA expression is decreased). These 5 genes are listed in **Table 1**SIGMAR1EPM2ANAIPFGFR2SLIT2
Genes (5): EPM2A FGFR2 NAIP SIGMAR1 SLIT2
